Paper: PMC8229188
Source: Rummagene, which extracts columns of genes from supplementary tables. Genes are given as human symbols even where the study used another organism, and not in the table's order.

Column: biomedicines-09-00616.nxml--Unnamed_0
Caption: increased distinctly in FOXP3 2-day cells, but not in control or FOXP3 5-day cells (**Table 2**)  Microarray analysisSymbolPXDNTXNIPPRDX4GPX4SRXN1PRDX3PRDX2PRDX5TXNPRDX1
Genes (10): PRDX3, PRDX1, SRXN1, TXN, PRDX2, PXDN, PRDX5, TXNIP, GPX4, PRDX4
